Paper: PMC10133899
Gene lists read by software from the paper's tables and supplementary files (Rummagene). Names were converted to human gene symbols, whatever the organism studied; row order is not kept.

Column: 11262_2023_1999_MOESM1_ESM.docx-0-Fragments
Caption: Supplementary file1 (DOCX 16 kb)
Genes (6): F3, ATP5PF, F7, F2, F5, CD1D
